Source: Rummagene, which extracts columns of genes from supplementary tables. Genes are given as human symbols even where the study used another organism, and not in the table's order.

Genes (68): ALDOA, AP3S1, ARL6IP1, ARPC3, ATP2B1, ATP5PO, ATP6V0E1, BCL2A1, BTG1, C9orf78, CALM2, CD82, CLEC2D, COMMD6, CYRIB, DEK, EEF1D, EEF2, EIF1B, EIF4G2, ERP29, FBL, FCMR, GHITM, GLIPR1, H2AZ2, HLA-DMA, HLA-DMB, HLA-DQB1, HLA-DRA, HNRNPF, IMPDH2, LIMD2, MOB1A, NACA, NDUFV2, NFE2L2, PSMB1, PTMA, RNASET2, RPA3, RPL14, RPL15, RPL22, RPL24, RPL28, RPL3, RPL30, RPL6, RPS17, RPS2, RPS26, RPS29, SLC25A3, SMARCB1, SMIM14, SNX2, SPIB, SRRM1, SUMO2, TMEM230, TNFRSF13C, UBA52, UBE2N, UQCR10, UQCRB, UQCRH, YBX1
Column: 41598_2025_31068_MOESM1_ESM.docx-0-gene

Genes (69): ACTR3, ANP32B, ARPC2, ATP1B3, ATP5MG, BANK1, BLK, CAMLG, CCNI, CCT3, CD19, CD79B, CFL1, COX6A1, CTSS, DBI, DBNL, DDX27, EEF1A1, EEF1B2, EIF3G, ELF1, ENO1, FKBP1A, GAPDH, GPSM3, HLA-DQA2, HLA-DRB5, LAPTM5, LTB, LY9, MARCKSL1, MED30, MSN, NAP1L1, NR3C1, PABPC1, PCNP, PHB2, POLR2G, RBMX, RBX1, RHOA, RPL12, RPL17, RPL23A, RPL31, RPL38, RPLP0, RPLP1, RPLP2, RPS12, RPS18, RPS20, RPS27A, RPS3, RPSA, SDCBP, SKP1, SNRPD2, SNRPE, SNRPF, SNU13, STK17A, SWAP70, TPT1, TRMT112, TUBB, VDAC2
Column: 41598_2025_31068_MOESM1_ESM.docx-0-gene_1

Genes (69): ACTG1, ARPC5, ATP5MC2, BLOC1S2, CCT2, CD48, CD52, CD74, CDC42, CDC42SE2, CKS2, COTL1, COX7A2, CTSH, DDX21, DUT, EIF2S3, EIF3M, EIF5A, FAU, GPX4, HLA-A, HLA-C, HLA-DPB1, HNRNPA1, HNRNPK, IDI1, IFITM2, INPP5D, KPNB1, LDHB, LDLRAD4, LSM7, MYL12B, NDUFB9, NPM1, OAZ1, PFDN5, POLR2K, PPP1CA, PPP1CC, PRKAR1A, PSMB9, PSME1, RAN, RBM38, RGS19, RILPL2, RPL10, RPL13A, RPL18, RPL19, RPL27A, RPL34, RPL35A, RPL37A, RPL39, RPS16, RPS24, RPS27, RSL24D1, SELL, SH3BGRL, SOD1, ST13, TRAPPC1, TUBA1B, UBE2B, UBE2D3
Column: 41598_2025_31068_MOESM1_ESM.docx-0-gene_2

Genes (66): ARHGDIB, ARL5A, ATP5F1A, BRK1, CAPZA1, CD79A, CHCHD2, CLIC1, CMPK1, CNBP, DRAM2, EDF1, EIF3E, EIF3F, EIF4B, EVL, FCRLA, FXYD5, G3BP2, GGA2, GPR183, H3-3A, HINT1, HLA-E, HMGN2, LITAF, LY6E, LYN, PFN1, PGK1, PMAIP1, PNRC2, PRDX5, PSMA4, PTPRC, REL, RPL11, RPL23, RPL37, RPL41, RPL5, RPL7A, RPS11, RPS13, RPS25, RPS28, RPS3A, RPS6, RPS7, SARAF, SF3B6, SLC25A5, SLC2A3, SMAP2, SNX3, SP100, STRAP, SUMO1, SUPT4H1, TMSB4X, TPM3, UBE2D2, UXT, VPREB3, YWHAB, YWHAQ
Column: 41598_2025_31068_MOESM1_ESM.docx-0-gene_3

Genes (68): ADAM28, ANKRD44, ANXA6, ARPC4, ATP5F1B, B2M, BTF3, C1QBP, CAPZB, CD40, CD53, CD83, CHD1, CIB1, CMTM6, COX7C, CXCR4, EIF3D, EIF3I, EIF3L, ERH, FTH1, GABARAPL2, HLA-B, HLA-DRB1, HLA-F, HMGB1, HMGB2, HNRNPA3, KHDRBS1, LRRFIP1, MS4A1, MYL12A, NOP10, NR4A2, PDIA3, PPIA, PPIG, PRDM2, PSMA2, PSMA7, PSMB3, RAC2, RACK1, RBM3, RPL10A, RPL13, RPL21, RPL35, RPL9, RPS10, RPS15A, RPS19, RPS4X, RPS5, RPS8, RPS9, RSL1D1, RUBCNL, SELENOT, SLBP, SMDT1, SNRPB, SYPL1, TCEA1, TMEM243, TRIR, UCP2
Column: 41598_2025_31068_MOESM1_ESM.docx-0-gene_4

Genes (68): ACTB, ALG13, APRT, ARLN, ARPC1B, ATG12, CCR7, CD22, CD37, CHCHD10, CHMP1B, CNN2, CORO1A, COX4I1, COX8A, CREM, EIF3H, EIF3K, EVI2B, HLA-DPA1, HLA-DQA1, HMGN1, HNRNPA0, IRF8, JAK1, LAT2, LCP1, LY86, MAPK1IP1L, MORF4L1, NHP2, NOP53, NSA2, PARP1, POMP, PSMB8, RANBP1, RHOG, RPL18A, RPL26, RPL27, RPL29, RPL32, RPL36, RPL36A, RPL4, RPL7, RPL8, RPS14, RPS15, RPS21, RPS23, RTRAF, SCAF11, SELENOH, SERBP1, SH3BGRL3, SH3KBP1, SLC25A6, SNRPD1, SRP14, SSU72, TMEM123, TOMM20, TOMM22, TOMM7, TUBA1A, YWHAZ
Column: 41598_2025_31068_MOESM1_ESM.docx-0-gene_5

Paper: PMC12800305
